Paper: PMC8746747 (part 2 of 6)
Gene lists read by software from the paper's tables and supplementary files (Rummagene). Names were converted to human gene symbols, whatever the organism studied; row order is not kept.

Column: pone.0261242.s009.xlsx-bal_CD4_T-Unnamed_0
Genes (1077): ABHD5 ABLIM1 ABRACL ACAP1 ACP5 ACTB ACTG1 ACTR3 ADAM19 ADAR ADD3 ADGRE5 AHNAK AIF1 AIP AKNA AKR1B1 ALDH2 ALDOA ALOX5 ALOX5AP ANKRD12 ANKRD44 ANP32B ANXA1 ANXA2 ANXA2R ANXA5 ANXA6 AP2S1 APBB1IP APH1A APLP2 APOBEC3A APOBEC3G APOC1 APOC2 APOE APOL3 APOL6 APRT AQP3 ARAP2 ARF1 ARF5 ARGLU1 ARHGAP15 ARHGAP25 ARHGAP45 ARHGAP9 ARHGDIA ARHGDIB ARHGEF1 ARHGEF3 ARID4B ARID5A ARID5B ARL4C ARL6IP1 ARL6IP5 ARLN ARPC1B ASAH1 ASF1A ATOX1 ATP1B1 ATP5F1E ATP5ME ATP5MG ATP5MJ ATP5MK ATP5PO ATP6V0B ATP6V0C ATP6V1F ATP6V1G1 ATRIP ATRX AXL BAG1 BATF BAZ1A BBX BCL2 BCL2A1 BCLAF1 BHLHE40 BHLHE41 BIN1 BIN2 BIRC3 BLOC1S1 BLVRB BRD2 BRI3 BST2 BTF3 BTG1 BTN3A1 BTN3A2 BTN3A3 BUB3 C12orf57 C1GALT1 C1QA C1QB C1QC C1orf162 C21orf91 CACYBP CALM1 CALM2 CALR CAMK4 CAPG CAPN2 CAPZB CASP1 CASP8 CAST CAT CCDC85B CCDC88A CCL2 CCL3 CCL3L1 CCL4 CCL4L2 CCL5 CCL7 CCL8 CCND2 CCND3 CCNI CCNL1 CCR6 CCR7 CD14 CD163 CD164 CD2 CD247 CD27 CD28 CD2AP CD302 CD37 CD38 CD3D CD3E CD3G CD40LG CD48 CD5 CD52 CD53 CD55 CD6 CD63 CD68 CD69 CD7 CD74 CD81 CD82 CD8A CD8B CD9 CD96 CD99 CDC37 CDC42EP3 CDC42SE2 CDK2AP2 CDKN1B CEBPB CELF2 CES1 CFD CFL1 CFLAR CHCHD10 CHCHD2 CHD2 CHST12 CIRBP CISH CKLF CLDND1 CLEC12A CLEC2B CLEC2D CLEC7A CLIC1 CMPK2 CMTM6 CNBP CNN2 CNP COMMD6 CORO1A COX17 COX5A COX5B COX6C COX7A2 COX7B COX7C COXFA4 COXFA4L3 CPVL CREM CRIP1 CSDE1 CSK CSRNP1 CST3 CST7 CSTA CSTB CTSB CTSC CTSD CTSH CTSL CTSS CTSZ CXCL10 CXCL16 CXCL8 CXCR3 CXCR4 CYBA CYBB CYBC1 CYLD CYP27A1 CYTH1 CYTIP DAB2 DAZAP2 DCK DCXR DDIT4 DDX17 DDX5 DDX60 DDX60L DEF6 DEFB1 DEGS1 DEK DENND2D DERL3 DGKA DMAC1 DNAJA1 DNAJB1 DNMT1 DOCK10 DPYSL2 DRAP1 DTX3L DUSP1 DUSP2 DYNC1H1 DYNLL1 DYNLT1 ECE1 EEF1A1 EEF1B2 EEF1D EEF2 EIF1 EIF2AK2 EIF2S2 EIF3E EIF3F EIF3G EIF4G2 EIF5A ELF1 ELOB ELOVL5 EMB EMD EML4 EMP3 ENDOD1 ENO1 EPB41 EPC1 EPSTI1 ERAP2 ERN1 ERP29 ESRRA ETS1 ETV6 EVI2B EVL EWSR1 EZR FABP4 FABP5 FAM177A1 FAS FBP1 FBXO7 FCER1G FCGR1A FCGR2A FCGR3A FCGRT FCMR FGD3 FKBP11 FLI1 FLOT1 FLT3LG FN1 FNBP1 FOS FOSB FTH1 FTL FUS FXYD5 FYB1 FYN FYRD1 FYTTD1 G3BP2 GADD45B GALM GAPDH GATA3 GBP1 GBP2 GBP4 GBP5 GCA GCC2 GCH1 GCHFR GIMAP1 GIMAP2 GIMAP4 GIMAP5 GIMAP6 GIMAP7 GLRX GLUD1 GLUL GNG2 GNG5 GOLGA4 GPBP1 GPNMB GPR155 GPR171 GPR183 GPSM3 GPX4 GRAP2 GRN GSDMD GSTK1 GSTO1 GSTP1 GUK1 GZMA GZMK GZMM H1-4 H2AC6 H2AZ2 H3-3B H4C3 HCLS1 HCST HELB HELZ2 HERC5 HERC6 HERPUD2 HEXA HEXB HIF1A HINT1 HLA-A HLA-B HLA-C HLA-DMA HLA-DMB HLA-DPA1 HLA-DPB1 HLA-DQA1 HLA-DQB1 HLA-DRA HLA-DRB1 HLA-DRB5 HLA-E HLA-F HM13 HMGB2 HMGN1 HMGN4 HNMT HNRNPA0 HNRNPA1 HNRNPA2B1 HNRNPA3 HNRNPC HNRNPDL HNRNPF HNRNPK HNRNPLL HNRNPR HNRNPUL1 HP HSD17B11 HSH2D HSP90AA1 HSP90AB1 HSP90B1 HSPA1A HSPA1B HSPA5 HSPA8 HSPB1 HSPD1 HSPE1 HSPH1 ICAM2 ICAM3 IDH2 IDO1 IER2 IER3 IFI16 IFI27 IFI30 IFI35 IFI44 IFI44L IFI6 IFIH1 IFIT1 IFIT2 IFIT3 IFIT5 IFITM1 IFITM2 IFITM3 IGSF6 IK IKZF1 IKZF3 IL10RA IL16 IL1RN IL2RA IL2RB IL32 IL7R IMP3 INHBA INPP4B IPCEF1 IRF1 IRF2 IRF4 IRF7 ISG15 ISG20 ITGA4 ITGB1 ITGB2 ITGB7 ITK ITM2A ITM2B JAK1 JAML JCHAIN JMJD1C JPT1 JUN JUNB KCNA3 KDSR KHDRBS1 KIAA0040 KIF2A KLF2 KLF6 KLRB1 KMT2E KPNB1 KRAS KRTCAP2 LAG3 LAMP2 LAMP3 LAMTOR1 LAMTOR4 LAP3 LAT LBH LCK LCP1 LCP2 LDHA LDHB LEF1 LEPROTL1 LGALS1 LGALS3 LGALS3BP LIMD2 LIME1 LIPA LNPEP LPIN2 LRP1 LRP10 LRPAP1 LSM14A LSP1 LST1 LTA LTA4H LTB LY6E LY86 LY9 LY96 LYAR LYSMD2 LYZ MACF1 MAFB MAPK1IP1L MARCKS MARCO MAT2B MAX MBNL1 MBP MCEMP1 MCL1 MCUB MED10 MGST2 MGST3 MICOS10 MIER1 MIF MKRN1 MNDA MORC3 MRC1 MRFAP1L1 MS4A4A MS4A7 MSN MSR1 MT-ATP6 MT-ATP8 MT-CO1 MT-CO2 MT-CO3 MT-CYB MT-ND1 MT-ND2 MT-ND3 MT-ND4 MT-ND4L MT-ND5 MT-ND6 MT1X MT2A MVP MX1 MX2 MYC MYCBP2 MYD88 MYDGF MYH9 MYL12A MYL12B MYL6 MZB1 MZT2A N4BP1 NACA NAMPT NAP1L1 NAP1L4 NAPA NCF2 NCOA7 NCOR1 NCOR2 NDFIP1 NDUFA1 NDUFA11 NDUFA13 NDUFA3 NDUFB1 NDUFB2 NDUFB8 NDUFC2 NEDD8 NFATC2 NFKBIA NFKBIZ NGRN NHERF1 NINJ1 NIPBL NKG7 NLRC5 NME2 NMI NONO NOP10 NOP53 NOSIP NPC2 NPM1 NR3C1 NRDC NSD3 NT5C3A NUB1 NUCLEOLIN NUP214 NUPR1 OAS1 OAS2 OAS3 OASL OAZ1 OCIAD2 ODF2L OGFR OLR1 OPTN OTUB1 OXNAD1 P2RY8 P4HB PABPC1 PALM2AKAP2 PARP10 PARP12 PARP14 PARP8 PARP9 PAXX PBXIP1 PCBP1 PCED1B PCGF5 PDCD4 PDCD6 PDE3B PDE4B PDIA3 PDIA6 PFDN5 PFN1 PGAM1 PGAP1 PHF11 PIK3IP1 PIK3R1 PILRA PIM1 PIM2 PLAAT3 PLAAT4 PLAC8 PLAUR PLBD1 PLD3 PLEK PLIN2 PLP2 PLSCR1 PML PNPLA6 PNPT1 PNRC1 PNRC2 POLR2L POMP PPARG PPIA PPIB PPM1K PPP1CC PPP1R11 PPP1R12A PPP1R15A PPP1R18 PPP1R2 PPP2R1A PPP2R2A PPP2R5C PPP3CC PPP4C PPP4R3B PRDM1 PRDX1 PRDX2 PRF1 PRKCH PRKD2 PRKX PRMT2 PRRC2C PSAP PSIP1 PSMA2 PSMA5 PSMA6 PSMA7 PSMB10 PSMB8 PSMB9 PSME1 PSME2 PTGER2 PTGES3 PTMA PTMS PTPN4 PTPRC PTPRCAP PYCARD PYHIN1 R3HDM4 RAB1B RAB29 RAB8A RABAC1 RABGAP1L RAC1 RAC2 RACK1 RAD21 RALA RALY RAN RASAL3 RASSF5 RBBP6 RBCK1 RBL2 RBM39 RBM8A RBP4 RCAN3 RCSD1 RELB RESF1 RETN RGS1 RGS10 RHOA RHOF RHOH RIGI RIPOR2 RNF19A RNF213 RNPS1 ROMO1 RORA RPL13A RPL14 RPL15 RPL17 RPL18 RPL19 RPL21 RPL22L1 RPL23 RPL23A RPL26 RPL27 RPL27A RPL28 RPL29 RPL30 RPL31 RPL34 RPL35 RPL36A RPL36AL RPL37 RPL37A RPL38 RPL7 RPL7A RPL9 RPLP0 RPLP1 RPLP2 RPN1 RPS10 RPS11 RPS12 RPS16 RPS17 RPS18 RPS19 RPS2 RPS20 RPS21 RPS25 RPS26 RPS27 RPS27L RPS29 RPS3 RPS4Y1 RPS6 RPS7 RPSA RSAD2 RSF1 RSRP1 RTN4 RTP4 RUNX3 S100A10 S100A11 S100A13 S100A4 S100A6 S100A8 S100A9 S1PR1 S1PR4 SAMD3 SAMD9 SAMD9L SAMHD1 SAMSN1 SARAF SAT1 SATB1 SCD SCML4 SDCBP SDF2L1 SEC11A SEC11C SEC61B SELL SELPLG SEMA4D SEPTIN1 SEPTIN6 SEPTIN7 SEPTIN9 SERF2 SERPINA1 SERPINB6 SERPINB9 SERPING1 SETX SF1 SF3A1 SF3A2 SF3B1 SF3B2 SGK1 SH2D2A SH3BGRL SH3KBP1 SHFL SHISA5 SIGIRR SKAP1 SLAMF1 SLC11A1 SLC2A3 SLC38A1 SLC38A2 SLC3A2 SLC7A7 SLCO2B1 SLFN12L SLFN5 SLIRP SMCHD1 SMCO4 SMG1 SMIM30 SNRPA SNRPD2 SNX10 SNX6 SOCS1 SOCS2 SOCS3 SOD2 SP100 SP110 SP140 SP140L SPCS3 SPI1 SPOCK2 SPP1 SPSB3 SPTAN1 SQSTM1 SRGN SRP14 SRP9 SRSF10 SRSF11 SRSF5 SRSF7 SS18L2 SSR2 STAG2 STAT1 STAT2 STAT3 STAT4 STING1 STK17A STK17B STK38 STK4 STMN1 STOM STXBP2 SUB1 SUN2 SUSD3 SYNE1 SYNE2 SYNRG SYTL1 TAF1D TAF7 TAGAP TAGLN2 TANK TAOK1 TAP1 TAPBP TBC1D1 TBC1D10C TBCA TBCB TC2N TCEA1 TCEAL4 TCF7 TCF7L2 TECR TENT5C TERF2IP TESPA1 TFRC TGM1 TGM2 THEM4 THEMIS THRAP3 TIMP1 TIMP2 TINF2 TKT TLE5 TMBIM4 TMC8 TMEM109 TMEM123 TMEM140 TMEM35B TMEM50A TMSB10 TMSB4X TNFAIP3 TNFAIP8 TNFRSF14 TNFRSF25 TNFRSF4 TNFSF10 TNFSF13B TNFSF8 TNIP1 TOMM7 TPM3 TPM4 TPR TPT1 TRA2B TRABD TRADD TRAF3IP3 TRAFD1 TRANK1 TRAT1 TREM1 TREM2 TRIM21 TRIM22 TRIM38 TRIR TSC22D3 TSC22D4 TSPO TTC39C TUBA1B TUBA4A TXN TXNIP TYMP TYROBP UBA52 UBAC2 UBB UBC UBE2B UBE2D2 UBE2D3 UBE2J1 UBE2L6 UBE2N UBQLN2 UCP2 UPP1 UQCR10 UQCR11 UQCRB UQCRH UQCRQ USP15 USP18 UTRN VAMP5 VAMP8 VCP VMO1 VSIG4 WARS1 WAS WIPF1 XAF1 XBP1 XRN1 YBX1 YWHAB YWHAQ YWHAZ ZAP70 ZBP1 ZC3HAV1 ZEB2 ZFP36 ZFP36L1 ZFP36L2 ZNF107 ZNFX1 ZRANB2

Column: pone.0261242.s009.xlsx-bal_CD8_Memory_T-Unnamed_0
Genes (916): ABI3 ACAP1 ACP5 ACTB ACTG1 ACTR3 ADAM8 ADAR ADD3 ADGRE5 AHNAK AIF1 AIP AKNA ALDH2 ALDOA ALOX5 ALOX5AP ANP32B ANXA1 ANXA11 ANXA2R ANXA6 APBB1IP APLP2 APOBEC3G APOBEC3H APOC1 APOE APOL6 ARAP2 ARF1 ARF5 ARHGAP15 ARHGAP30 ARHGAP4 ARHGAP45 ARHGAP9 ARHGDIA ARHGDIB ARHGEF1 ARHGEF3 ARID4B ARID5A ARL4C ARL6IP1 ARLN ARPC1B ARPC5L ASAH1 ASF1A ATF7IP ATOX1 ATP2A3 ATP2B4 ATP5F1B ATP5F1E ATP5ME ATP5MJ ATP5PO ATP6V0B ATP6V0C ATRX AUP1 B3GNT2 BAG1 BAK1 BATF BAZ1A BCL2A1 BDP1 BHLHE40 BIN1 BIN2 BIRC6 BLOC1S1 BRD2 BRI3 BST2 BTF3 BTG1 BTN3A1 BTN3A2 BTN3A3 BUB3 C1GALT1 C1QA C1QB C1QC C1orf162 C1orf56 C21orf91 CACYBP CALCOCO2 CALM2 CALM3 CALR CAMK4 CAPG CAPN2 CAPZB CASP1 CAST CBLB CCDC85B CCDC88A CCL2 CCL3 CCL3L1 CCL4 CCL4L2 CCL5 CCL7 CCL8 CCND3 CCNI CCR1 CCR5 CCSER2 CD164 CD2 CD247 CD27 CD302 CD37 CD38 CD3D CD3E CD3G CD48 CD5 CD52 CD53 CD55 CD6 CD63 CD68 CD69 CD7 CD74 CD81 CD8A CD8B CD9 CD96 CD99 CDC42 CDC42EP3 CDK2AP2 CDKN1B CEBPB CEBPD CEP350 CES1 CFD CFLAR CGGBP1 CHCHD2 CHD2 CHST12 CISH CLDND1 CLEC12A CLEC2B CLEC2D CLEC7A CLIC1 CLIC3 CMPK2 CMTM3 CNBP CNN2 CORO1A COTL1 COX5A COX6A1 COXFA4L3 CREM CRIP1 CSK CST3 CST7 CSTA CSTB CTSB CTSD CTSH CTSL CTSS CTSW CTSZ CXCL10 CXCL16 CXCR3 CXCR4 CXCR6 CYBA CYFIP2 CYLD CYP27A1 CYTIP DAZAP2 DCK DDIT4 DDOST DDX60 DDX60L DEF6 DEGS1 DENND2D DHRS7 DNAJA1 DNAJB1 DOCK8 DRAP1 DTX3L DUSP1 DUSP2 DYNLT1 ECE1 EEF1A1 EEF2 EIF1 EIF2AK2 EIF3G EIF4G2 EIF5A ELF1 ELOB EMB EMD ENDOD1 EPB41 EPC1 EPSTI1 ERAP2 ETS1 EVI2B EVL EWSR1 EZR FABP4 FABP5 FAM177A1 FASLG FBP1 FBXO6 FBXO7 FCER1G FCGR1A FCGR2A FCGRT FCMR FKBP11 FKBP8 FLOT1 FLT3LG FN1 FOS FTH1 FTL FXYD5 FYB1 FYN FYRD1 GADD45B GALM GALNT2 GAPDH GATA3 GBP1 GBP2 GBP4 GBP5 GCC2 GCH1 GCHFR GIMAP1 GIMAP2 GIMAP4 GIMAP5 GIMAP6 GIMAP7 GLUL GNB2 GNG2 GNG5 GNLY GOLGA4 GOLGB1 GPBP1 GPNMB GPR171 GPR174 GPR25 GPRIN3 GPX4 GRAP2 GRN GSDMD GSTK1 GSTO1 GSTP1 GUK1 GYG1 GZMA GZMB GZMH GZMK GZMM H1-4 H3-3B H4C3 HAVCR2 HCLS1 HCST HELB HELZ2 HERC5 HERC6 HERPUD1 HERPUD2 HIF1A HIGD2A HINT1 HLA-A HLA-B HLA-C HLA-DMA HLA-DMB HLA-DPA1 HLA-DPB1 HLA-DQA1 HLA-DQB1 HLA-DRA HLA-DRB1 HLA-DRB5 HLA-E HLA-F HM13 HMGB2 HMGN1 HMGN4 HMOX2 HNMT HNRNPA0 HNRNPA1 HNRNPA2B1 HNRNPDL HNRNPF HNRNPH1 HNRNPK HNRNPLL HNRNPR HNRNPUL1 HOPX HSH2D HSP90AA1 HSPA1A HSPA1B HSPA5 HSPA8 HSPB1 HSPD1 HSPE1 HSPH1 ICAM3 ID2 IDH2 IER2 IFI16 IFI27 IFI30 IFI35 IFI44 IFI44L IFI6 IFIH1 IFIT1 IFIT2 IFIT3 IFIT5 IFITM1 IFITM2 IFITM3 IFNG IGSF6 IK IKZF3 IL10RA IL16 IL1RN IL2RB IL32 IL7R IMP3 INHBA IPCEF1 IRF1 IRF2 IRF7 ISG15 ISG20 ITGA4 ITGAE ITGB1 ITGB7 ITK ITM2C JAK1 JAML JMJD1C JUN JUNB JUND KCNA3 KHDRBS1 KIAA0040 KIF2A KLF2 KLF6 KLRB1 KLRC1 KLRC2 KLRD1 KMT2E KPNB1 KRAS KRTCAP2 LAG3 LAMP3 LAP3 LAT LBH LCK LCP1 LCP2 LDHA LDHB LGALS1 LGALS3 LGALS3BP LGALS9 LIMD2 LIME1 LIPA LNPEP LPIN2 LRBA LRP1 LRP10 LSM14A LSP1 LST1 LTA4H LY6E LY86 LY9 LY96 LYAR LYSMD2 LYST LYZ MAP4 MARCO MAT2B MAX MCEMP1 MCL1 MCOLN2 MDH2 MDM4 MED10 MED15 MGST3 MIER1 MIF MNDA MORC3 MRC1 MRFAP1L1 MRPL10 MS4A4A MS4A7 MSN MSR1 MT-ATP6 MT-ATP8 MT-CO1 MT-CO2 MT-CO3 MT-CYB MT-ND1 MT-ND2 MT-ND3 MT-ND4 MT-ND4L MT-ND5 MT-ND6 MT1E MT1F MT1X MT2A MTHFD2 MVP MX1 MX2 MYCBP2 MYD88 MYH9 MYL12A MYL12B MZT2A N4BP1 N4BP2L2 NAP1L1 NAP1L4 NAPA NCOR1 NCOR2 NDUFA11 NDUFA12 NDUFA13 NDUFB1 NDUFB11 NDUFB8 NDUFC2 NFATC2 NFKBIA NHERF1 NIPBL NKG7 NLRC3 NLRC5 NME2 NMI NOP10 NPC2 NPM1 NR3C1 NRDC NSD3 NT5C3A NUB1 NUPR1 OAS1 OAS2 OAS3 OASL OAZ1 OCIAD2 ODF2L OGFR OLR1 OPTN OSTF1 OTUB1 OXNAD1 P4HB PAFAH1B1 PALM2AKAP2 PARP1 PARP10 PARP12 PARP14 PARP8 PARP9 PAXX PBXIP1 PCBP1 PCED1B PCGF5 PDCD6 PDE4B PDIA3 PFDN5 PFN1 PGAM1 PHF11 PHF3 PIK3CD PIK3R1 PIM1 PIM2 PLAAT4 PLAC8 PLAUR PLEKHF1 PLP2 PLSCR1 PML PNPT1 PNRC1 PNRC2 PPDPF PPIA PPIB PPM1K PPP1CA PPP1CB PPP1CC PPP1R12A PPP1R15A PPP1R18 PPP2R1A PPP2R5C PPP3CC PPP4C PRDX1 PRF1 PRKCH PRKD2 PRMT2 PRRC2C PSAP PSMA2 PSMA5 PSMA6 PSMA7 PSMB10 PSMB2 PSMB8 PSMB9 PSME1 PSME2 PSTPIP1 PTGER2 PTGER4 PTGES3 PTPN22 PTPN4 PTPRC PTPRCAP PYHIN1 RAB1B RAB8A RAC1 RAC2 RACK1 RAD21 RALA RALY RAN RASAL3 RASSF5 RBBP6 RBCK1 RBL2 RBP4 RCSD1 REEP5 RESF1 RETN RGS1 RGS10 RHOA RHOF RHOH RIGI RIPOR2 RNF167 RNF213 RNPS1 RPL13A RPL14 RPL15 RPL17 RPL18 RPL21 RPL22 RPL22L1 RPL23 RPL23A RPL26 RPL27 RPL27A RPL28 RPL3 RPL30 RPL31 RPL34 RPL35 RPL36A RPL36AL RPL37 RPL37A RPL38 RPL39 RPL7 RPL7A RPL9 RPLP0 RPLP2 RPN1 RPS10 RPS11 RPS12 RPS15A RPS16 RPS17 RPS18 RPS19 RPS2 RPS20 RPS21 RPS24 RPS26 RPS27A RPS27L RPS29 RPS3 RPS5 RPS6 RPS7 RSAD2 RSF1 RSRP1 RTP4 RUNX3 S100A10 S100A11 S100A13 S100A4 S100A6 S100A8 S100A9 SAMD3 SAMD9 SAMD9L SAMHD1 SAMSN1 SARAF SASH3 SAT1 SCD SCML4 SDCBP SDHA SEC61B SELL SELPLG SEM1 SEMA4D SEPTIN1 SEPTIN6 SEPTIN7 SEPTIN9 SERBP1 SERF2 SERPINA1 SERPINB1 SERPING1 SETX SF3A1 SF3A2 SF3B1 SF3B2 SF3B4 SH2D2A SH3KBP1 SHFL SHISA5 SIT1 SKAP1 SLA2 SLAMF7 SLC11A1 SLC25A5 SLC2A3 SLC38A1 SLC3A2 SLC7A5 SLFN12L SLFN5 SMARCA5 SMCHD1 SNRPA SNRPD2 SNX6 SOCS1 SP100 SP110 SP140 SPI1 SPOCK2 SPP1 SPSB3 SPTAN1 SRGN SRSF10 SRSF11 SRSF7 SS18L2 SSR2 STAT1 STAT2 STAT3 STAT4 STK17A STK17B STMN1 STOM STXBP2 SUB1 SUN2 SUPT3H SURF4 SUSD3 SYNE1 SYNE2 SYNRG SYTL2 SYTL3 TAGAP TANK TAOK1 TAP1 TAPBP TBC1D1 TBC1D10C TBX21 TC2N TCEA1 TFRC TGFBR2 THEMIS TIGIT TIMD4 TIMP1 TIMP2 TINF2 TKT TLE5 TMBIM4 TMEM109 TMEM123 TMEM140 TMEM35B TMEM50A TMSB10 TMSB4X TMX1 TMX4 TNFAIP3 TNFAIP8 TNFRSF14 TNFSF10 TNFSF14 TOMM5 TOP1 TPM4 TPR TPT1 TRABD TRADD TRAF3IP3 TRAFD1 TRANK1 TREM1 TREM2 TRIM21 TRIM22 TRIM38 TRIR TSC22D3 TSC22D4 TSPO TTC39C TUBA1B TXN TXNIP TYMP TYROBP UBA52 UBB UBC UBE2D2 UBE2D3 UBE2I UBE2L6 UPP1 UQCR11 USP15 USP18 UTRN VAMP5 VAMP8 VCP VIM VMO1 VPS37B VSIG4 WARS1 WAS WDR1 WIPF1 XAF1 XBP1 XCL1 XRCC6 XRN1 YBX1 YWHAB YWHAQ YWHAZ ZAP70 ZBP1 ZC3HAV1 ZFP36 ZFP36L1 ZFP36L2 ZNF267 ZNF683 ZNF800 ZNFX1 ZYX

Column: pone.0261242.s009.xlsx-bal_Epithelium_Granulocytes-Unnamed_0
Genes (1492): A4GALT ABCA13 ABCG1 ABHD11 ABHD2 ABLIM1 ABRACL ACAA2 ACADVL ACER3 ACO1 ACOT7 ACP5 ACSL3 ACTB ACTG1 ACTN4 ACTR2 ADA2 ADAM15 ADAM17 ADAM28 ADAM9 ADAMTSL4 ADGRF1 ADGRF5 ADGRG1 ADH1C ADH7 ADI1 ADIRF ADISSP ADM AFDN AGPAT2 AGR2 AGR3 AGRN AGRP AHCY AHNAK AHNAK2 AIF1 AKAP9 AKR1B1 AKR1C1 AKR1C2 ALAS1 ALCAM ALDH1A1 ALDH1A3 ALDH2 ALDH3A1 ALDOA ALOX15 ALOX5 ALOX5AP ALPL ALS2CL AMOTL2 ANKLE2 ANKRD12 ANKRD36C ANKRD37 ANXA1 ANXA11 ANXA2 ANXA3 ANXA5 AP2S1 APLP2 APOBEC3A APOC1 APOC2 APOE APOL1 APP AQP3 AQP5 AREG ARF1 ARF4 ARF5 ARFGEF3 ARHGAP5 ARHGDIB ARID5B ARL1 ARL2 ARL4D ARL6IP1 ARL6IP5 ARLN ARPC1B ARPC2 ARPC3 ARPC4 ARPC5 ARPC5L ARRB2 ARRDC2 ASAH1 ASPH ASS1 ATF3 ATF4 ATOSA ATOX1 ATP12A ATP1A1 ATP1B1 ATP1B3 ATP2A2 ATP5F1E ATP5MC2 ATP5ME ATP5MF ATP5MG ATP5MJ ATP5MK ATP5PO ATP6AP1 ATP6AP2 ATP6V0B ATP6V0C ATP6V0D1 ATP6V0E1 ATP6V1A ATP6V1B1 ATP6V1B2 ATP6V1E1 ATP6V1F ATP6V1G1 AXL B2M B4GALT4 B4GALT5 BACE2 BAG1 BAG3 BAIAP2 BAIAP2L1 BAX BCAP31 BCL2A1 BCL2L1 BCL3 BHLHE40 BHLHE41 BICDL2 BIK BIRC3 BLOC1S1 BLOC1S2 BLVRA BMAL2 BPIFA1 BPIFB1 BRD2 BRI3 BST2 BTG3 BZW1 C12orf57 C16orf89 C19orf33 C1QA C1QB C1QC C1orf116 C1orf162 C1orf56 C3 C6orf132 CALM2 CALR CAP1 CAPG CAPN1 CAPN2 CAPS CAPZA1 CAPZA2 CARD16 CARHSP1 CASP1 CAST CAT CAV1 CAV2 CBX3 CCDC186 CCDC6 CCDC80 CCDC88A CCL18 CCL2 CCL7 CCL8 CCN1 CCN2 CCND1 CCNI CCNL1 CCNO CD14 CD151 CD163 CD164 CD24 CD2AP CD302 CD37 CD44 CD47 CD52 CD53 CD55 CD59 CD63 CD68 CD74 CD81 CD82 CD86 CD9 CD99 CDC42 CDC42EP4 CDC42EP5 CDC50B CDCP1 CDH1 CDK16 CDK2AP2 CDKN1A CDKN2B CEACAM1 CEACAM5 CEACAM6 CEACAM7 CEBPB CEBPD CES1 CFB CFD CFH CFL1 CFL2 CFLAR CFTR CHCHD2 CHL1 CHMP1B CHMP4A CHMP4B CHP2 CHST9 CHURC1 CITED2 CKAP4 CKB CKLF CLCA2 CLCA4 CLCF1 CLDN1 CLDN10 CLDN23 CLDN3 CLDN4 CLDN7 CLEC12A CLEC2B CLEC7A CLIC1 CLIC6 CLINT1 CLIP1 CLTB CLU CMPK2 CMTM6 CMTM8 CNFN CNIH4 CNN2 CNN3 COMMD6 COMT COMTD1 COPS9 CORO1C COTL1 COX17 COX4I1 COX5A COX6B1 COX6C COX7A2 COX7C COXFA4 COXFA4L3 CP CPA4 CPD CPE CPVL CRACR2B CRB3 CREB3L1 CRIP1 CRIP2 CRISP3 CRYM CSNK1A1 CSNK1E CSNK2B CSRNP1 CST3 CSTA CSTB CTNNA1 CTNNB1 CTNND1 CTSA CTSB CTSC CTSD CTSH CTSL CTSS CTSZ CTTN CX3CL1 CXCL1 CXCL10 CXCL16 CXCL17 CXCL2 CXCL6 CXCL8 CYB561 CYB5A CYBA CYBB CYP1B1 CYP27A1 CYP2A13 CYP2F1 CYP2J2 CYP4B1 CYSRT1 CYSTM1 CYTH2 DAB2 DAP DBI DCXR DDIT3 DDIT4 DDR1 DECR1 DEGS2 DENND2C DENND5A DHCR24 DHRS9 DKK1 DMAC1 DNAJA4 DNAJB1 DNASE2 DOK2 DPEP2 DPP7 DPYSL2 DRAM2 DRAP1 DSG2 DSP DSTN DTX2 DUOX1 DUOX2 DUOXA2 DUSP1 DUSP14 DUSP5 DYNC1I2 DYNLL1 DYNLT1 EBPL ECE1 ECH1 ECM1 EDN1 EDN2 EEF2 EEIG1 EFEMP1 EFHD2 EGFR EGR1 EHF EI24 EID1 EIF1 EIF2AK2 EIF3E EIF3H EIF3K EIF4G2 EIF6 ELAPOR1 ELF3 ELOB EMP1 EMP2 EMP3 ENO1 EPAS1 EPCAM EPHA2 EPHX1 EPS8 EPS8L1 EPS8L2 ERBB2 ERBB3 ERN2 ERO1A ERRFI1 ESD ESRRA ETS2 EVI2A EVI2B EVL EXPH5 EYA2 EZR F11R F2RL1 F3 FABP3 FABP4 FABP5 FAM107A FAM114A1 FAM177A1 FAM3C FAM3D FAM89A FATE1 FAU FBP1 FBXO32 FCER1G FCGBP FCGR1A FCGR2A FCGR3A FCGRT FFAR4 FGFBP1 FGGY FHL2 FKBP11 FKBP1A FKBP4 FLNA FLNB FMO2 FN1 FNBP4 FOLR1 FOLR3 FOS FOSB FOSL1 FOSL2 FOXA1 FRG1 FST FSTL3 FTH1 FTL FUOM FUT2 FUT3 FUT6 FXYD3 FXYD5 FYB2 GAA GABARAP GABRP GADD45A GADD45B GALNT3 GALNT5 GALNT7 GAPDH GBP1 GCA GCHFR GCLC GCLM GCNT3 GDF15 GGA2 GIPC1 GJB3 GLDN GLIPR1 GLIPR2 GLRX GLUD1 GMDS GMFG GNAI2 GNB2 GNE GNG5 GOLGA4 GOLGB1 GOLM1 GPC1 GPD1 GPI GPNMB GPRC5A GPRIN3 GPSM3 GPT2 GPX2 GPX4 GRAMD2B GRB2 GRINA GRN GSN GSTA1 GSTA2 GSTO1 GSTP1 GTF2I GUK1 GULP1 GYPC H1-0 H1-10 H1-2 H2AC19 H2AC25 H2AC6 H2AJ H2AZ1 H2BC21 H3-3B H4C3 HADHB HCK HCST HDLBP HEBP2 HECTD1 HELZ2 HERC6 HERPUD1 HES1 HES4 HEXA HEXB HINT1 HLA-A HLA-C HLA-DMA HLA-DMB HLA-DPA1 HLA-DPB1 HLA-DQA1 HLA-DQA2 HLA-DQB1 HLA-DRA HLA-DRB1 HLA-DRB5 HLA-E HM13 HMGA1 HMGB1 HMGB3 HMGN1 HMGN2 HNMT HNRNPA2B1 HNRNPDL HNRNPH1 HOOK1 HOOK2 HOPX HS3ST1 HSBP1 HSBP1L1 HSD17B11 HSH2D HSP90AA1 HSP90B1 HSPA1A HSPA1B HSPA5 HSPA8 HSPB1 HSPB8 HSPD1 HSPE1 HSPH1 ICAM1 ID1 ID2 IDH2 IDI1 IDO1 IER2 IER3 IFI27 IFI27L2 IFI30 IFI44 IFI44L IFI6 IFIT1 IFIT2 IFIT3 IFITM1 IFITM2 IFITM3 IFRD1 IGF1 IGF2BP2 IGFBP2 IGFBP3 IGFBP4 IGSF6 IL18 IL1RN IL32 IL33R IMPDH2 INAVA INHBA INSIG1 INSR IQGAP1 IRF1 IRF6 IRF7 ISG15 ISG20 ITGA2 ITGA3 ITGA6 ITGB1 ITGB2 ITGB4 ITGB8 ITM2B ITPKC ITPR3 ITPRID2 JAML JPT1 JUN JUNB JUND JUP KCNK1 KCTD12 KDELR1 KDELR2 KIAA0319L KIF21A KLF2 KLF3 KLF4 KLF5 KLF6 KLK10 KLK11 KMT2E KRAS KRT10 KRT13 KRT15 KRT16 KRT17 KRT18 KRT19 KRT23 KRT4 KRT5 KRT6A KRT6B KRT7 KRT78 KRT8 KRT80 KRTCAP3 LAD1 LAG3 LAIR1 LAMB3 LAMC2 LAMP1 LAMP2 LAMTOR1 LAMTOR2 LAMTOR4 LAMTOR5 LAPTM5 LCN2 LCP1 LDHB LDLR LEPROTL1 LGALS1 LGALS3 LGALS7 LGALS7B LGALS9B LIPA LIPH LITAF LLGL2 LMNA LMO7 LMTK3 LPCAT4 LPIN1 LPL LPXN LRATD1 LRP1 LRP10 LRPAP1 LRRC59 LRRC8A LRRFIP1 LRRFIP2 LSM6 LSP1 LSR LST1 LTA4H LURAP1L LY6D LY6E LY86 LY96 LYPD2 LYZ MACC1 MAFF MAFK MAGED1 MAGED2 MAL MAL2 MALL MAN1A1 MAP1LC3A MAP2K3 MAP3K13 MARCHF1 MARCKS MARCKSL1 MARCO MBNL1 MBOAT2 MCEMP1 MDH1 MDK MECOM MET MGST1 MGST3 MIA2 MICOS10 MIDN MIEN1 MIF MISP MKNK2 MMADHC MME MMP7 MNDA MPRIP MPZL2 MRC1 MRPL14 MRPS6 MRTFB MS4A4A MS4A7 MSI2 MSLN MSMB MSR1 MT-ATP6 MT-ATP8 MT-CO1 MT-CO2 MT-CO3 MT-CYB MT-ND1 MT-ND2 MT-ND3 MT-ND4 MT-ND4L MT-ND5 MT-ND6 MT1E MT1F MT1G MT1M MT1X MT2A MT3 MTCH1 MTPN MTUS1 MUC1 MUC13 MUC16 MUC20 MUC21 MUC4 MUC5AC MUC5B MX1 MX2 MXD1 MYADM MYC MYEOV MYH14 MYL12A MYL12B MYL6 MYL9 MYO1B MYO5B MYO5C MYO6 MYOF N4BP2L2 NAP1L1 NCCRP1 NCDN NCEH1 NCF2 NCF4 NCKAP1 NCKAP1L NCOA4 NCOA7 NDFIP2 NDRG2 NDUFA1 NDUFA11 NDUFA13 NDUFA3 NDUFA7 NDUFB1 NDUFB2 NDUFB8 NDUFC1 NDUFC2 NDUFS5 NDUFV2 NECTIN2 NECTIN4 NEDD4L NEDD8 NEDD9 NENF NET1 NFE2L2 NFIA NFIC NFKB2 NFKBIA NFKBIZ NGRN NHERF1 NHERF2 NHSL3 NIBAN2 NICOL1 NME2 NMT1 NOP10 NOP53 NPC2 NPDC1 NPEPPS NQO1 NR1D1 NR2F2 NR4A1 NTHL1 NTS NUCB1 NUCB2 NUMA1 NUP214 NUPR1 OAS1 OAS2 OAS3 OAT OAZ1 OCIAD2 OCLN ODF2L OLR1 OPN3 OPTN OSBPL11 OSCAR OST4 P4HB PALLD PAM PARD6B PARP14 PARP9 PARVA PAWR PAX9 PCOLCE2 PDIA3 PDLIM4 PDLIM5 PDP1 PDXDC1 PDZK1IP1 PEA15 PEBP1 PECAM1 PERP PET100 PFDN5 PFN1 PFN2 PGK1 PHACTR4 PHLDA1 PHLDA2 PHLDA3 PHYHD1 PI3 PIGR PIK3R3 PILRA PIM3 PITX1 PKIB PKP3 PLA2G10 PLAAT2 PLAAT3 PLAAT4 PLAC8 PLAU PLAUR PLBD1 PLD3 PLEC PLEK PLEKHA5 PLEKHH1 PLEKHS1 PLIN2 PLIN3 PLK2 PLP2 PLPP2 PLS3 PLSCR1 PLXDC2 PLXNB2 PMAIP1 PML PNPLA2 PNPLA6 PODXL POLR2L POMP PON2 PPA1 PPARG PPDPF PPIA PPIB PPL PPP1R14B PPP1R15A PPP2R2A PPP4C PPT1 PRDM1 PRDX1 PRDX2 PRDX5 PRDX6 PRMT2 PRR13 PRR15 PRRG4 PRSS21 PRSS22 PRSS23 PRSS27 PRSS8 PSAP PSCA PSMA1 PSMA2 PSMA4 PSMA6 PSMA7 PTGFR PTN PTP4A1 PTPMT1 PTPN12 PTPN3 PTPN6 PTPRC PTPRF PTPRK PTPRZ1 PTS PTTG1IP PYCARD RAB11FIP1 RAB25 RAB27B RAB31 RAB5IF RABGGTB RAC1 RAC2 RAI14 RALA RALGPS2 RAN RAP1B RARRES1 RASEF RASSF6 RASSF7 RBM47 RBMS1 RBP4 RBPJ RBPMS RBX1 RCN1 RDH10 REEP3 RERE RETN RGCC RHCG RHEB RHOB RHOBTB3 RHOC RHOD RHOV RIGI RIMS1 RIOK3 RNASE1 RNASET2 RND3 RNF13 RNF141 RNF145 RNF149 RNF213 RNF39 RNF7 RNH1 ROMO1 RPL10 RPL10A RPL11 RPL12 RPL13 RPL13A RPL14 RPL15 RPL17 RPL18 RPL18A RPL21 RPL22 RPL22L1 RPL23 RPL23A RPL24 RPL26 RPL27 RPL27A RPL3 RPL31 RPL32 RPL34 RPL35 RPL35A RPL36A RPL36AL RPL37A RPL38 RPL39 RPL4 RPL41 RPL6 RPL7 RPL7A RPL8 RPL9 RPLP0 RPLP2 RPS10 RPS11 RPS13 RPS14 RPS15 RPS15A RPS16 RPS17 RPS18 RPS19 RPS2 RPS20 RPS21 RPS23 RPS25 RPS26 RPS27 RPS27A RPS27L RPS28 RPS29 RPS5 RPS6 RPS8 RPS9 RPSA RRAD RRBP1 RSAD2 RSL24D1 RTN3 RTN4 S100A10 S100A11 S100A14 S100A16 S100A2 S100A4 S100A6 S100A9 S100P SAA1 SAA2 SAMD9 SAMHD1 SASH1 SAT1 SBDS SCD SCEL SCGB1A1 SCGB3A1 SCNN1A SCNN1B SCNN1G SCP2 SCPEP1 SDC1 SDC4 SDCBP SDCBP2 SDR16C5 SEC11A SEC11C SEC31A SEC61A1 SEC61B SEC61G SEC62 SELENBP1 SELENOM SELENOP SELENOW SEPTIN11 SERINC2 SERPINA1 SERPINB1 SERPINB11 SERPINB2 SERPINB3 SERPINB4 SERPINB5 SERPINB6 SERPINF1 SERPING1 SERTAD1 SFN SFT2D1 SGK1 SH2D4A SH3BGRL SH3BGRL2 SH3BGRL3 SH3GL1 SH3YL1 SHFL SIX1 SKAP2 SLA SLC11A1 SLC15A2 SLC15A3 SLC16A9 SLC20A2 SLC25A25 SLC25A39 SLC25A6 SLC26A4 SLC2A1 SLC34A2 SLC38A2 SLC3A2 SLC44A4 SLC4A11 SLC4A4 SLC5A8 SLC6A14 SLC7A7 SLCO2B1 SLFN5 SLK SLPI SLURP2 SMAD3 SMAGP SMCO4 SMIM22 SMIM30 SMIM31 SMIM5 SMS SNRPB2 SNX10 SNX2 SNX3 SNX9 SOCS1 SOCS3 SOD2 SORD SOX2 SOX4 SPARCL1 SPATS2L SPDEF SPG21 SPI1 SPINK1 SPINK5 SPINT1 SPINT2 SPN SPNS2 SPP1 SPRR1A SPRR1B SPRR3 SPSB3 SPTAN1 SPTBN1 SQSTM1 SRGN SRP14 SRP9 SRPX2 SSR3 ST13 ST14 ST6GAL1 ST6GALNAC1 STAP1 STAP2 STARD10 STAT1 STEAP2 STEAP4 STK17A STK38 STMN1 STN1 STXBP2 STXBP6 SUB1 SULT2B1 SUMO3 SUN1 SVIL SYF2 SYNE2 SYTL1 SYTL2 TACC2 TACSTD2 TAGLN TAGLN2 TAOK1 TAP1 TBCA TC2N TCEA3 TCF4 TCF7L2 TCIM TENT5A TENT5C TES TFCP2L1 TFF3 TFPI2 TFRC TGFBI TGIF1 TGM2 TGOLN2 THRB TICAM1 TIMP1 TIMP2 TJP1 TJP3 TKT TLE5 TM4SF1 TMA7 TMBIM1 TMBIM4 TMC4 TMC5 TMED5 TMEM125 TMEM165 TMEM205 TMEM213 TMEM230 TMEM45A TMEM50A TMEM54 TMOD3 TMPRSS11B TMPRSS11E TMPRSS2 TMPRSS4 TMSB10 TMSB4X TMT1A TNFAIP3 TNFRSF12A TNFRSF21 TNFSF10 TNFSF12 TNNI2 TOB1 TOMM7 TOP1 TP53BP2 TP53INP2 TPM1 TPM4 TPP1 TPPP3 TRAF4 TRAPPC1 TREM1 TREM2 TRIB1 TRIM16 TRIM2 TRIM29 TRIP10 TRMT112 TRPV2 TSC22D1 TSHZ2 TSLIG1 TSPAN1 TSPAN13 TSPAN3 TSPAN6 TSPAN8 TSPO TST TSTD1 TTC3 TTC9 TUBA1B TUBA1C TUBB2A TUBB4B TUSC3 TWF1 TWF2 TXN TXNIP TXNRD1 TYMP TYROBP UAP1 UBA1 UBA52 UBB UBC UBD UBE2H UBE2L6 UBL5 UFM1 UGCG UGT2A1 UPK1B UPP1 UQCR11 UQCRB UQCRH USP18 VAMP8 VASP VAT1 VCL VCP VDAC2 VEGFA VGLL4 VILL VIM VKORC1 VMO1 VPS29 VPS37B VSIG2 VSIG4 VSIR WARS1 WASL WEE1 WFDC2 XAF1 XBP1 YBX1 YBX3 YPEL3 YTHDC1 YWHAB YWHAH YWHAZ ZEB2 ZFP36 ZFP36L1 ZFP36L2 ZG16B ZNF428 ZNF706 ZNFX1 ZYX
